Gene lists read by software from the paper's tables and supplementary files (Rummagene). Names were converted to human gene symbols, whatever the organism studied; row order is not kept.

Genes (8): FZD1, WNT7B, DKK1, FZD4, FZD2, TCF21, CDH13, FZD3
Column: JCMM-24-814-s003.xlsx-Sheet1-gene_id
Caption: changed, 6 of which were down‐regulated in glaucoma, such as WNT7B and DKK1 (Table **S1**)  Click here for additional data file

Paper: PMC6933396
